Paper: PMC10772085
Gene lists read by software from the paper's tables and supplementary files (Rummagene). Names were converted to human gene symbols, whatever the organism studied; row order is not kept.

Column: 41598_2024_51459_MOESM3_ESM.xlsx-Table_S1-Table_S1_Disulfidptosis-related_genes; 41598_2024_51459_MOESM3_ESM.xlsx-Table_S2-Table_S2_The_correlation_between_disulfidptosis-related_genes_and_lncRNAs
Caption: studies, and their details and correlation were presented in Fig. 1A and Supplementary Table **S1**  Supplementary Tables
Genes (10): GYS1, LRPPRC, NCKAP1, NDUFA11, NDUFS1, NUBPL, OXSM, RPN1, SLC3A2, SLC7A11

Column: 41598_2024_51459_MOESM3_ESM.xlsx-Table_S3-Table_S3_The_difference_of_genes_in_high-risk_and_low-risk_groups
Caption: studies, and their details and correlation were presented in Fig. 1A and Supplementary Table **S1**  Supplementary Tables
Genes (1195): ABCA3, ABCC1, ABLIM2, ACTL8, ADAM12, ADAM17, ADAM8, ADAM9, ADAMDEC1, ADAMTS12, ADAMTS9, ADCY1, ADGRG3, ADORA1, ADORA2B, ADORA3, ADRA1A, ADRA2C, AFAP1L2, AFM, AFP, AGR2, AGRN, AGXT, AIM2, AKAP12, AKR1B1, AKR1B10, AKR1B15, AKR1D1, ALDH3A1, ALDOA, ALDOB, ALOX5, ALOX5AP, AMIGO2, AMPD3, ANKFN1, ANKRD1, ANKRD13B, ANKRD27, ANLN, ANO1, ANO9, ANXA10, ANXA13, ANXA2, AP1M2, APCDD1, APLP1, APOC3, AQP8, AREG, ARFGEF3, ARHGAP39, ARHGEF16, ARHGEF2, ARID3A, ARL14, ARL4A, ARMC9, ARMCX1, ARMCX2, ARMCX6, ARNT2, ARSJ, ASAP1, ASAP2, ASCL2, ASIC1, ASPDH, ASPG, ASPH, ASPHD1, ASRGL1, ATP13A2, ATP1B3, AUNIP, AURKB, AVIL, AVPR1A, AXIN2, B3GALNT1, B3GNT3, B3GNT7, B3GNT9, B4GALNT3, BACE2, BAIAP2L2, BAMBI, BBS12, BCAS1, BCAT1, BCL9L, BEND3, BHLHE41, BHMT, BICC1, BICDL2, BIK, BIRC3, BIRC5, BIRC7, BLM, BLMH, BMAL2, BMP4, BORA, BPIFA2, BRCA1, BUB1, BUB1B, BZW2, C12orf75, C1orf116, C2CD4A, C2orf15, C5orf46, C6orf132, C9orf152, CA11, CA12, CA9, CABYR, CACHD1, CACNB3, CACNG4, CAD, CALHM6, CAMK2B, CAMSAP2, CAPG, CAPN6, CARD11, CARMIL1, CBLN4, CBX2, CBX6, CCDC74A, CCDC8, CCDC9B, CCL20, CCL25, CCL26, CCL28, CCN4, CCNB1, CCNB2, CCRL2, CD109, CD177, CD207, CD209, CD22, CD24, CD44, CD7, CDC20, CDC25A, CDC45, CDC6, CDCA2, CDCA3, CDCA5, CDCA7, CDCA7L, CDCA8, CDCP1, CDH11, CDH16, CDH17, CDH6, CDK1, CDK6, CDR2L, CEACAM21, CEACAM6, CEMIP, CENPA, CENPE, CENPF, CENPI, CENPM, CENPO, CEP19, CEP55, CERCAM, CFAP144, CFHR3, CFHR4, CGAS, CHAF1B, CHEK1, CHGA, CHGB, CHIC1, CHIT1, CHN1, CHODL, CHRNA4, CHST10, CHST11, CHST2, CHST3, CHST4, CIDEC, CIP2A, CKAP2L, CKS2, CLDN11, CLDN4, CLEC2L, CLEC7A, CLIC3, CLIC6, CLIP2, CLIP4, CLSPN, CLSTN1, CMTM4, CMTM7, CNDP1, CNKSR1, CNTNAP1, COL10A1, COL11A1, COL16A1, COL1A1, COL1A2, COL2A1, COL3A1, COL5A2, COL6A3, COL8A2, COL9A2, COLEC10, COLEC12, COMP, COXFA4L2, COXFA4L3, CPA2, CPLX2, CPNE7, CPVL, CRABP2, CREB3L1, CRHBP, CRYAB, CRYBB1, CRYGS, CSAG1, CSF1, CSF2RB, CSF3R, CSGALNACT1, CST2, CSTPP1, CTAG2, CTBP2, CTHRC1, CTSC, CTSE, CTSK, CTSV, CTTNBP2, CTXN1, CXCL1, CXCL3, CXCL5, CXCL6, CXCL8, CYBA, CYBB, CYP26B1, CYP27B1, CYP2A13, CYP2A6, CYP2A7, CYP2B6, CYP2C8, CYP2S1, CYP3A7, CYP3A7-CYP3A51P, CYP4A22, CYP8B1, DAB2, DAGLA, DBN1, DDIAS, DDR1, DEFB132, DEPDC1, DEPDC1B, DHDH, DKK1, DKK3, DLG3, DLG5, DLGAP5, DMBT1, DMKN, DNAJC6, DNER, DNM1, DPEP1, DPYSL3, DQX1, DRC10, DSC2, DSCC1, DSG2, DUOX1, DUOX2, DUOXA2, DUSP4, DUSP9, DYNC1I1, DZIP1, DZIP1L, E2F2, E2F5, E2F7, ECT2, EDARADD, EDIL3, EDN1, EFCAB7, EFNA3, EFNA5, EGLN3, EID3, ELAPOR1, ELAPOR2, ELF4, EME1, EMILIN2, EMP3, ENC1, ENO1, ENO2, ENTPD2, EPB41L2, EPDR1, EPHB2, EPHB3, EPHB6, EPO, EPS8L1, EPS8L3, ERCC6L, EREG, ERFE, ERP27, ERVMER34-1, ESCO2, ETNPPL, ETV1, ETV5, EVC2, EVPL, EXO1, F2RL2, F9, FA2H, FABP5, FABP6, FABP7, FAM117B, FAM133A, FAM163B, FAM171A2, FAM171B, FAM178B, FAM217B, FAM24B, FAM3B, FANCD2, FANCI, FAP, FAR2, FBLN1, FBXO32, FCER1G, FCGBP, FCGR1A, FCHO1, FCN2, FDCSP, FERMT1, FETUB, FGF2, FGFR1, FHOD3, FIGN, FJX1, FKBP10, FLNA, FLNC, FMNL2, FNDC5, FOLR1, FOXJ1, FOXM1, FOXQ1, FRAS1, FRMD3, FSCN1, FSTL4, FUT3, FUT4, FUT8, FYB1, FZD1, FZD2, FZD6, FZD7, G6PD, GABBR2, GAL3ST4, GALNT3, GALNT7, GAS2L3, GAS7, GBA3, GCGR, GCNT1, GCNT3, GDF10, GDF11, GFI1, GFPT2, GINS1, GINS4, GJB3, GLDN, GLIPR1, GLIS2, GLIS3, GLUD2, GLYAT, GLYATL1, GNG4, GNMT, GOLGA7B, GOLM1, GPD1L, GPD2, GPLD1, GPNMB, GPR88, GPRC5B, GPRIN1, GPRIN2, GPX8, GRAMD1A, GRAMD1B, GSDME, GSTM3, GTSE1, GTSF1, GUCY2C, GULP1, GXYLT2, GYS2, H2AC25, H4C5, HACD1, HAGHL, HAMP, HAO2, HAPLN3, HAVCR1, HCK, HHIPL2, HID1, HIF1A, HILPDA, HJURP, HK2, HKDC1, HLA-DQA2, HLA-DQB2, HMCN2, HMGA1, HMMR, HNF1B, HOMER1, HOMER3, HORMAD2, HOXB13, HOXB5, HPSE, HRG, HRH1, HRH2, HS6ST2, HSD17B13, HSPA6, HSPB7, HSPB8, HTR1D, HTR3A, HTRA3, HUNK, IBSP, IFI27L2, IFT56, IFT57, IFT80, IGF1R, IGF2BP1, IGF2BP2, IGF2BP3, IGFALS, IGLON5, IGSF1, IGSF23, IGSF3, IKBKE, IL11, IL18, IL1B, IL27RA, IL2RA, IL2RG, IL36R, IL4I1, ILDR1, IMPDH1, INAVA, INHA, IQANK1, IQGAP1, ISYNA1, ITGA2, ITGA3, ITGAM, ITGAV, ITGB4, ITIH5, ITPR3, JPT1, KAZALD1, KCNMB4, KCNN4, KCNQ1, KCNU1, KEL, KIAA1549, KIF11, KIF15, KIF18A, KIF18B, KIF20A, KIF21B, KIF23, KIF26B, KIF2C, KIF3C, KIF4A, KIFC1, KIRREL2, KITLG, KLF5, KPNA2, KREMEN1, KRT17, KRT19, KRT20, KRT80, KSR1, LAIR1, LAMA3, LAMA5, LAMB1, LAMC2, LAMP3, LAMP5, LAPTM4B, LARP6, LAYN, LCAT, LDAF1, LDHB, LDLRAD3, LEF1, LGALS9, LGR5, LHFPL2, LHX2, LIF, LILRB4, LIMCH1, LIMK1, LIN28B, LIPH, LMNB2, LOX, LPA, LPAR2, LPAR5, LPCAT1, LPCAT2, LPCAT4, LRFN1, LRP12, LRP4, LRRC1, LRRC25, LTB, LY96, LYPD1, LYVE1, LYZ, MACIR, MACROD2, MAD2L1, MAFA, MAFG, MAGEA12, MAGEA3, MAGEA6, MAGEA8, MAGEC1, MAGEC2, MAGEE1, MAMSTR, MAP3K21, MAP7D2, MAPK13, MAPT, MARCKS, MARCKSL1, MATN3, MBOAT4, MCM10, MCM2, MCOLN3, MCUB, MDGA1, ME1, MEAK7, MECOM, MELK, MELTF, MEOX2, MEP1A, MEX3A, MFAP2, MFSD2A, MFSD6, MGAM2, MICAL1, MID1, MISP, MKI67, MLANA, MLF1, MLLT3, MMD, MMP1, MMP10, MMP12, MMP14, MMP7, MMP9, MNDA, MOGAT2, MPP3, MRAP2, MRC2, MSC, MST1R, MSX1, MT3, MTBP, MTCL1, MTFR2, MTHFD1L, MTMR11, MTMR7, MUC1, MUC13, MUC15, MUC5AC, MUC6, MX2, MYBL2, MYEOV, MYO18B, MYOF, NALF2, NAP1L1, NAP1L2, NBL1, NCAPD2, NCAPG, NCAPH, NCEH1, NCF1, NCF2, NDC80, NDN, NDRG1, NECTIN4, NEIL3, NEK2, NETO2, NEURL1, NEURL3, NFE2L3, NKD1, NLRP2, NMB, NPFFR2, NPNT, NQO1, NR0B1, NR6A1, NRCAM, NRSN2, NT5DC2, NTM, NTS, NUF2, NUMBL, NXPE3, NXPH4, OAT, ODF2L, OLFM4, OLFML2B, OLR1, ORAI2, ORC1, ORC6, OSBPL3, OSCAR, OSM, OSMR, OSR2, OTULINL, OXCT1, OXT, P2RY6, P3H2, P3H3, P3H4, PAFAH1B3, PAGE1, PAGE2, PAGE2B, PAPLN, PAQR5, PAQR8, PARPBP, PBK, PBX1, PCLAF, PCSK1, PDE3A, PDGFRL, PDLIM4, PDP1, PEBP4, PFKFB3, PFKFB4, PFKM, PFKP, PFN2, PGAP4, PGC, PGLYRP2, PGM2L1, PHLDA2, PHYHIPL, PI15, PIK3CG, PIMREG, PIP4P2, PITX1, PIWIL4, PKIA, PKIB, PKM, PKMYT1, PLA2G2D, PLA2G4A, PLA2G7, PLAG1, PLAGL1, PLAU, PLAUR, PLBD1, PLCD3, PLEK, PLEKHB1, PLEKHB2, PLEKHG4, PLGLB2, PLK1, PLP2, PLPP2, PLTP, PLXDC1, PLXNA1, PLXNA3, PMAIP1, PMEPA1, PNCK, PNMA1, PNMA8A, PNMT, POF1B, POLQ, POLR1G, POLR3D, POPDC3, POSTN, POU2AF3, PPM1N, PPP1R13L, PPP1R14D, PPP1R1B, PPP1R9A, PPP2R2C, PPP2R3A, PPP4R3C, PPT1, PRAME, PRAMEF15, PRELID2, PRKAA2, PROM1, PROM2, PRR11, PRR15, PRR5L, PRRX1, PRSS16, PRSS2, PRSS21, PRSS22, PRTFDC1, PSMC3IP, PSRC1, PTAFR, PTGES, PTGFRN, PTGS1, PTHLH, PTK7, PTPRE, PTTG1, PYCR1, RAB11FIP1, RAB27B, RAB34, RAB36, RAB38, RAB3IL1, RAB42, RAB6B, RACGAP1, RAD51, RAD54L, RAP1GAP, RAP1GAP2, RARRES1, RASEF, RASGEF1A, RASSF6, RASSF8, RASSF9, RAVER2, RBM24, RBP2, RBPJL, RCOR2, RDH16, RECQL4, REEP2, REG4, RELN, RENBP, RFPL4B, RGS2, RHBDF2, RHBDL3, RHCG, RHOBTB1, RHOV, RHPN1, RNF144A, RNF145, RNF227, RNF24, ROBO1, RPL10L, RRAD, RRM2, RTL1, RTL8B, RTN1, S100A11, S100A14, S100A2, S100A3, S100A4, S100A6, S100B, S100P, SAA1, SAA2, SACS, SAMD9, SAMD9L, SAPCD2, SBSPON, SCD5, SCGB2A1, SCPEP1, SCRN1, SCTR, SDS, SEC14L2, SEC14L6, SEL1L3, SELENOM, SELL, SEMA3C, SEMA3E, SEMA6A, SERPINE2, SERPINI1, SEZ6, SFN, SFXN3, SGO1, SGO2, SGPP2, SH2D3A, SH3BP1, SH3RF3, SHCBP1, SHD, SIGLEC10, SIGLEC9, SINHCAF, SIX2, SKA1, SLAMF8, SLC10A1, SLC12A2, SLC16A3, SLC16A5, SLC16A6, SLC16A7, SLC1A3, SLC1A5, SLC22A1, SLC22A11, SLC22A12, SLC22A15, SLC22A7, SLC25A24, SLC25A47, SLC26A9, SLC27A5, SLC2A1, SLC30A3, SLC34A2, SLC35E4, SLC35F2, SLC36A1, SLC38A1, SLC38A5, SLC44A3, SLC44A4, SLC4A11, SLC4A3, SLC4A7, SLC51A, SLC52A3, SLC5A11, SLC6A2, SLC6A6, SLC6A8, SLC75A1, SLC7A1, SLC7A10, SLC7A11, SLC7A6, SLC7A7, SLC7A8, SLCO4A1, SLFN12, SLFN13, SMIM10, SMIM22, SMIM3, SMIM31, SMKR1, SMOX, SMPDL3B, SNAP25, SNCAIP, SNX29, SOWAHD, SOX2, SOX4, SOX9, SP5, SP6, SPC25, SPDEF, SPDYC, SPECC1, SPHK1, SPIB, SPINDOC, SPINK4, SPINT1, SPP1, SPP2, SPRED1, SPTSSB, SQSTM1, SRC, SRRM3, SSPN, SSTR2, SSUH2, STC2, STEAP1, STEAP2, STIL, STK26, STK39, STOX2, STRIP2, STX1A, STX3, STXBP4, SULF1, SULT1C2, SUSD1, SV2A, SYK, SYT13, TACC1, TAT, TBX4, TCAP, TCN1, TCTN2, TEAD2, TEAD4, TES, TESC, TFF1, TFF2, TGFA, TGFB2, TGFB3, THRSP, TIGD1, TINAG, TKT, TLCD3A, TLCD5, TLR1, TM4SF1, TMC5, TMC6, TMED3, TMEM132A, TMEM156, TMEM158, TMEM163, TMEM243, TMEM255A, TMEM45A, TMEM51, TMEM54, TMEM74B, TMPRSS3, TMSB15A, TMTC1, TNC, TNFAIP6, TNFRSF11A, TNFRSF11B, TNFRSF19, TNFRSF21, TNFSF15, TNFSF9, TNNT1, TOP2A, TOR4A, TOX3, TP53BP1, TPBG, TPM4, TPPP2, TPX2, TRAIP, TRAM1L1, TREM2, TRIM16, TRIM45, TRIM54, TRIM6, TRIM71, TRIP13, TRNP1, TRPC1, TRPM2, TRPV2, TSPAN10, TSPAN13, TSPAN15, TSPAN5, TTC36, TTC39A, TTF2, TTK, TTLL4, TTLL7, TTR, TTYH3, TUBA1A, TUBA1C, TUBA3C, TUBB2B, TUBB6, TUFT1, TUSC3, TWIST1, TXNRD1, TYRO3, UAP1L1, UBASH3B, UBE2C, UCHL1, UCK2, UGT1A10, UGT1A6, UGT2B11, UNC13D, UPK1A, UPP2, UROC1, USH1C, USP27X, VANGL2, VCAN, VEGFD, VEPH1, VLDLR, VNN2, VSIG1, VSIG4, VTCN1, WASF1, WDR54, WDR62, WIF1, WIPF3, WLS, WNT6, WNT7B, XCL1, XRCC2, YBX3, YJEFN3, ZC2HC1A, ZC3HAV1L, ZDHHC13, ZFP69B, ZG16, ZG16B, ZNF229, ZNF239, ZNF296, ZNF415, ZNF486, ZNF532, ZNF703, ZNF711, ZNF888, ZNF93, ZPLD1, ZSWIM4, ZSWIM5
